Paper: PMC10185564 (part 4 of 6)
Source: Rummagene, which extracts columns of genes from supplementary tables. Genes are given as human symbols even where the study used another organism, and not in the table's order.

Column: 41467_2023_38140_MOESM6_ESM.xlsx-S39TWASfb_all-Unnamed_15
Caption: 166 fetal brains (67 females) for the gene-level and the transcript-level data. Supplementary Data **29**  Supplementary Dataset 29-43
Genes (103): PCDHA13, SFMBT1, TYW5, WBP1L, PCDHB2, NSF, ZFYVE21, SMDT1, PPP1R13B, KLC1, KLHL21, SLC68A1, NMB, VPS29, HSPA9, CDC42BPB, CKB, NAGA, CSTPP1, PCBP4, AMBRA1, CCDC92, MTRFR, KANSL1, RABGAP1L, MAU2, INO80E, NDUFAF7, LRRC37A, CDIP1, RINT1, SFXN2, CLK1, PBRM1, KMT2E, SLC9C2, MAPT, MRM2, ID1, ARL6IP4, CNNM2, LRRC37A2, GNL3, PPM1M, FXR1, WDR82, PSMB2, MORF4L1, MARK3, CTNNA1, WBP2NL, TCTN1, ALAS1, MVP, IK, EIF3B, BAP1, STAB1, UNC45A, HSPE1, COA8, SNAP91, YPEL4, ZNF835, NT5DC2, NEK4, ABCB9, PLCL1, WDR55, UQCC5, GLT8D1, NISCH, SF3B1, IFT81, NT5C2, SLCO4C1, STIMATE, PITPNM2, YTHDF3, ARL17B, MPHOSPH9, FAM120AOS, OGFOD2, ITIH4, TBC1D5, SPIRE2, DARS2, ELAC2, FANCA, TSNARE1, PCDHA6, PCDHA2, SATB2, PSMA4, AGO1, MSANTD2, PCDHAC2, GRM2, PSMG3, PHF7, HSPD1, TIMM10, DGKZ

Column: 41467_2023_38140_MOESM6_ESM.xlsx-S39TWASfb_all-Unnamed_30
Caption: 166 fetal brains (67 females) for the gene-level and the transcript-level data. Supplementary Data **29**  Supplementary Dataset 29-43
Genes (492): PSMG3, IPO13, DRC3, TCHP, MPHOSPH9, ELOVL1, PFDN1, PBRM1, PURA, SPATS2L, MTRFR, ACP2, PCDH17, AKAP10, TMEM219, DDX55, GOPC, CENPL, CDK2AP1, SELENOH, ZNF835, ALDH3A2, SLX1A, TSNARE1, RBFOX1, PHF7, DNPH1, PTP4A1, PRMT7, PSMB2, PNKP, HIRIP3, TBC1D5, MADD, TEKT2, MED19, STIMATE, TPM3, GNL3, MAZ, SEC11A, CEBPZ, PGAP1, NT5DC2, WBP1L, HSPE1, C3orf18, PPP1R13B, REV3L, PARD6A, MATR3, TRAPPC3, MGRN1, DCP1A, PSD, ACTR5, R3HDM2, DGKZ, SFXN2, PARK7, FANCA, YPEL3, INPP5K, SPATA33, ST3GAL3, PTOV1, CDC42BPB, ARRB2, MAD1L1, CYB561D2, MED25, ASTN1, ALDOA, BAALC, FXR1, INTS1, SLC35G2, APEH, IQGAP1, FUZ, CSDC2, RFT1, ATP8B2, ARL14EP, PHF5A, CREB3L1, DNAJA3, COA8, NISCH, EIF3B, ALAS1, HSPA9, RALGPS2, ARFGAP2, PCDHA12, GRM2, AMBRA1, UQCC5, VPS37B, SLC22A13, POLH, FOXN2, CNTN4, NEK4, DNAJA4, TCTA, FAM221A, RAB3C, CYP46A1, IFT81, CYP2D6, PEX11A, ZNF688, ANKRD11, UBE2D2, ACTR1A, MAPT, STIMATE-MUSTN1, LOC128092249, SLCO4C1, DEF8, ANKHD1-EIF4EBP3, RFTN2, ABHD14B, NSF, SNX3, PCDHA3, BAG5, PHF3, SUFU, PCDHA7, WDR82, CRHR1, TMCO6, TBC1D10B, ZNF771, NMB, AGO1, KMT2E, ADPRS, TYW5, ZNF79, IP6K1, NMRAL1, MST1R, ZNF276, RANGAP1, HMOX2, MCM9, RRP9, ITIH4, SIL1, LRRFIP2, SLC39A13, SATB2, MOB4, CCNK, EIF5, AGO3, SUGP2, TARS2, CTNND1, PCDHB4, B4GALNT1, MFAP3, SNAP91, ARHGAP1, MKS1, FAM120AOS, ADAMTS7, GPM6A, VPS29, PCDHB3, TWF2, SRA1, SNRNP35, ARMH3, EIF4E2, TUBB3, RALGAPB, DMXL2, XRCC6, DNAH7, ANKRD44, PARP8, PCDHGA1, GTPBP2, VPS33B, CUEDC2, SPIRE2, YJEFN3, FAR2, PSMC3, PLCL1, CNOT1, HSPD1, FYRD1, GOLGA6L4, TRIM8, TTC14, NFKB1, GLYCTK, RPS10-NUDT3, MAU2, VPS33A, CNNM2, CKB, RINT1, DUSP7, APBB3, SULT1A3, PLCL2, ASPHD1, SIAE, KLHL20, CORO1A, SPA17, IK, MAPK3, CD46, ELOF1, HYI, NADK, UBE3D, IFT57, HARS2, PPM1M, DNAH10, PITPNM2, GSDME, DPH2, TJAP1, BOLA2B, PSMD4, FES, ARL17A, SMDT1, DIS3L2, WDHD1, PCDHA6, ARL6IP4, BAZ2A, YTHDF3, INO80E, CLK1, PCDHA8, ICMT, CCDC92, NOL9, STRADA, TOM1L2, AP3B2, CSTPP1, PRRT2, PSKH1, TLCD3B, CHMP1A, PCDHA4, ACSF3, GIGYF2, WDR17, NT5C2, KIAA0319L, MEI1, CDIP1, HARS1, NAGA, MANF, PCDHA13, NDUFAF7, GOLGA8A, TVP23B, MRM2, KNTC1, SRPK2, PPIL2, ATP5MJ, NDRG4, MINDY2, ATG16L1, SPCS1, ZFYVE21, MAN2A1, KIF5A, RBX1, ACSBG1, ATG13, PCDHAC2, GNB2, FAM216A, PSMA4, WBP2NL, RBM5, CCDC134, RTN4RL2, HVCN1, RERE, RABGAP1L, RPS27, YPEL4, ZNF653, SF3B1, SLC12A4, ELAC2, PCDHA2, PLEKHO1, ARL17B, KANSL1, ADAM10, RCCD1, NCAN, SP4, PAIP2, STING1, EPHB4, INA, SLC9B1, HOMER3, PCNX1, UFM1, ABCB9, RBM6, HAX1, LUC7L2, MORF4L1, TBC1D15, DCTN2, ATPAF2, PCDHB2, NCAM1, MSANTD2, MARK3, BORCS7, AGFG2, MZB1, ADGRB1, BTG1, WDR73, UBE2L6, MTMR11, ABHD14A, TMX2, DBF4, SNU13, KIF22, GDPD3, EIF4B, TSR1, MVP, CDC20, SFMBT1, BRAT1, CDC23, PES1, NAE1, BTBD1, KLHDC8A, SREBF2, DOCK3, TKT, CTNNA1, PCDHB5, CCDC90B, ATP6V0B, APTX, PCDHAC1, CAMKV, MAPK7, OGFOD2, WDR55, PCBP4, PRKD3, PRPF40B, TICAM2, ERBB4, RELL2, PRC1, RC3H1, PTPN14, ZNF583, HIP1R, CIB2, CACNA2D2, MAN2A2, GTF2H3, CIART, CTDSPL, SEPTIN3, CCDC15, JRK, GPR52, PHF21A, RILPL1, DNAJC11, ZNF768, HMGA1, PRPF8, NPIPB13, AIG1, FURIN, SEZ6L2, UNC45A, PCNX4, AADAT, STAB1, B9D1, VRK3, SZT2, DRC4, TSNAXIP1, GOSR1, ANKS1B, SHISA5, MCL1, GAB1, NOL3, THAP3, LRRC37A, ACY1, XRCC3, RAB5A, SLC9C2, ORC5, ICA1, LIMA1, BAP1, MMP16, RPL13, VPS9D1, DNAJC6, KDM4A, SPG7, CCDC85C, SHMT2, UBE2D3, HARBI1, KMT5A, LRRC37A2, DESI1, MTCH2, CROT, KIF20A, QPRT, JKAMP, FTCDNL1, PPIL3, CREB3L4, KCTD13, DCTN5, CELF1, BRD8, PCCB, ZMYM4, TIMM10, PARP3, DCBLD1, RSPH9, XPO5, METTL15, GMPPB, NPIPB12, TJP2, KLC1, SLC68A1, SBNO1, UBN2, DNAJC18, SOCS4, SKIC8, MANBA, GLT8D1, MLH1, C2orf69, ARL3, CKAP5, SNX8, SEMA3G, NPRL2, NDUFB2, DARS2, ACO2, KLHL21, CLIP1, RPL3, ANKHD1, TCTN1, SSRP1, ZBTB37, MAIP1, LPAR2, CCDC24, MIEF1

Column: 41467_2023_38140_MOESM6_ESM.xlsx-S40TWASfb_allFDR05_p01-Unnamed_12
Caption: 166 fetal brains (67 females) for the gene-level and the transcript-level data. Supplementary Data **29**  Supplementary Dataset 29-43
Genes (703): SLC39A10, TYW5, NCKIPSD, FYN, DHX30, ZNF577, LZTR1, TVP23B, STN1, USP4, NEURL1, LRRFIP2, CERS2, TDP2, MAIP1, NTMT1, PRC1, EBAG9, MGRN1, RPL13, TDRD6, NEK4, ULK3, GIT2, KTN1, IK, EIF3E, TRIP4, NT5C2, SHARPIN, NPIPB4, UQCRC2, CKAP2, PCDHB2, RALGAPB, VPS9D1, CSDC2, PLXNA4, ERCC4, NCAM1, MED9, MADD, ANKRD36C, TSNARE1, ULK2, DHX40, ADGRB3, MATR3, ZNF835, LRRC37A, DRAM2, FAM221A, PTK7, FMNL1, KMT2A, ATP2A2, AP3S2, STIMATE, TM2D3, B4GALT2, MED17, SUSD1, DUS1L, PNPLA8, XKR6, RSRC2, NACA, SGSM2, PCDHA2, SGSM3, LYSMD1, CCDC134, DCAF8, ANKHD1, SPOUT1, MAX, HSPD1, GDPD3, PDCD2, C3orf18, ST3GAL3, TRIM8, PRKAR2A, SPATS2L, SP1, RFT1, KIF15, ABCB9, CSDE1, HNRNPH3, OS9, FOXP1, DLST, NUDT2, CORO7, NICN1, RANBP1, HSPA9, FANCI, ANKRD11, PHETA2, XRRA1, CCNL2, IDH3A, MBD5, WDR6, MTRES1, HIC1, CORO1A, TOM1L2, NVL, DALRD3, BAP1, SIN3A, CDK10, ATRNL1, CCDC122, HSPE1, USP38, ARMH3, DOP1A, PHF7, SCYL2, PHF3, BPTF, RNF111, PGM3, PRMT7, DENND2A, DCP1A, PABPC4, ACD, SNAP91, CELF1, C2CD5, DIABLO, SLC60A2, ZNF101, ST13, ARID5B, SEPTIN4, STAB1, METTL21A, KLC4, WBP1L, TBC1D5, SKA2, TRAPPC3, CHEK2, KLHL21, CDH3, SEMA3G, HVCN1, SH3GLB2, KDM3B, PRPF3, FBXW12, TPM3, PIGF, NOL6, CLK1, MROH1, NAE1, VPS29, SLC38A7, AADAT, MAN2B1, SPPL3, ATRIP, STARD7, SELENOH, ZNF653, CYB561D2, STK11, CUL3, CES4A, HYAL1, MST1, NFKB1, PCCB, RHOA, FPGS, MRPL48, IMPDH2, ITCH, ALDOA, MIB2, RC3H1, CBFA2T2, REEP2, NAGA, ACSF3, GOLGA6L4, LUC7L2, MAN2C1, SNX8, ANAPC7, PITPNM2, SPPL2A, EDC4, MPHOSPH9, MED19, DHX35, SAMD4A, MAP2K5, MSANTD2, SNAP29, SEMA6A, SDHAF4, SEMA4C, UQCC5, MED15, UNC45A, SFXN2, POU6F1, PPIL2, MIEF1, DAG1, PIGO, CTTN, HDDC3, MARK3, WWP2, PARN, TRMT2A, NSUN2, SETD4, UQCC1, GFOD2, MDK, ATAD3A, LZTS2, INTS10, UPF1, SLX1A, PLCL2, ELP6, GLT8D1, UBP1, TMEM219, THAP3, FOXN2, AP3B2, TBC1D19, ACTR1A, MYG1, TAGLN, NISCH, MSRA, THUMPD3, EIF5, NR2C1, DYNLRB1, HNRNPA1, GSS, ZNF318, SF3B1, DPEP1, BRD8, WDR18, PSMD4, MRPL2, AMBRA1, ASPHD1, USP28, NSF, USP19, DEF8, SRRT, MFAP3, OSBPL10, TP53INP2, NPRL2, PLK2, DDB2, CCDC51, FAM53C, CTDSPL, AGO1, FUZ, THEM6, METTL9, GMPPB, KANSL3, PLEKHO1, SNX1, GOSR1, MARS1, COPA, PLCL1, TCAIM, BBX, CLCN3, STAG1, C11orf58, SFPQ, SCAMP5, GSTO2, PCDHAC2, ACP2, ATP2C1, ACO2, DRC3, CDC25A, ENO1, CLK3, XRCC6, SLC9C2, TSPAN2, TNPO2, KLHL22, MAST1, SPIRE2, YPEL4, OLFM2, RNH1, JRK, CUEDC2, UBE2D3, CDK4, TUBG2, SPATS2, SYNE2, CLASP2, TMCO6, ASAH1, KIF22, ATP5MC2, PCDHB5, PPM1F, DYNC1H1, DPP9, UQCRC1, NDUFA13, HERC1, GNA11, PCDHA13, ADAM10, RANBP3, ARL6IP4, KCTD10, ARPP21, NOL3, HEMK1, PSMA4, TARBP2, ANO5, CNNM2, FBXL12, NPIPB2, ADGRB1, BTG1, ARIH2, ITIH4, MAP4, ZBTB39, ANKHD1-EIF4EBP3, PCBP2, FURIN, LRRTM2, MORF4L1, TIMM10, IQCE, EIF3B, PHLDB1, CISH, RRP36, COG8, MED6, ANKRD44, TOR2A, C2CD3, TTLL7, SLC4A8, WDR55, KNTC1, ANAPC5, CIAO1, POLR1C, KLC1, SREBF2, OAZ1, ATP6V1E2, DBF4, DDIT3, METTL15, PTP4A1, SETDB1, RPL32, HMGB1, EGR1, POGZ, ELF2, WDR73, SLC35G2, LRP1, GOPC, ABCD4, ALDH3A2, ZNF589, CTCF, CDIP1, NUP88, TEX9, CLSPN, YTHDF3, DDX5, WBP2NL, BBS9, FANCG, ERBB4, EPHB4, NEURL4, PAIP2, PRKD3, WNK2, RYR3, DUSP6, POLR3H, SMARCC1, RABGAP1L, PBRM1, BTAF1, SPATA33, CLIP1, BLMH, PPP1R16B, EPN2, YPEL3, PTPRA, ADAMTS7, AMD1, TKT, PSD, SLCO4C1, NFYC, AGO4, RPL3, CCDC92, GAB1, SLC25A24, WDR82, TCF25, RBM6, ERGIC2, MAF1, SATB2, CKB, XBP1, PCBP4, MAPK7, KCNIP2, ANKFY1, ARRB2, PHF5A, PPCDC, WHRN, ZMIZ2, CCDC62, CDC25C, TERF2, RINT1, MRM2, NADK, MAN2A2, ICA1L, NSRP1, CYP2D6, AGO3, APBB3, UBE3D, DPAGT1, AKAP10, NDUFAF7, RBM5, NIPSNAP1, MINDY1, EWSR1, NT5DC2, NME5, CDC42EP3, DPCD, STXBP1, COA8, NDUFA2, DNAAF11, TCTN1, TMEM259, DCBLD1, AP4E1, NDRG4, DENR, PMM1, SCAMP3, IL10RB, DNMT1, CBS, ENSA, HCN1, KMT2E, GALT, CAMKV, SRA1, REV3L, MAP3K12, GPX4, TRIT1, KIAA0319L, INTS1, TOP3A, RGPD5, USP30, HYAL2, NMRAL1, SPNS2, MGST3, SPECC1, TSPAN18, ITPK1, COXFA4L2, SLC30A9, PSMD9, ATG16L1, GOLGA3, ABR, SMDT1, ELP5, MMD, DOC2A, TMEM127, CTNNA1, CNOT1, MAPT, EEF1D, LIMA1, PCDHA6, SZT2, FXR1, SHISA5, DND1, AHCY, TARS2, XRCC3, IFT81, DGKZ, PSKH1, SOX5, SON, VRK3, IP6K2, ZMYM4, ANKLE2, P4HTM, TBL1XR1, ATG13, DYNC2I2, SLC43A2, BOLA2B, ASCC2, PFDN5, SHMT2, SLC36A4, MMAB, DNPH1, CSTPP1, MVP, ARFGAP2, SUGP1, MCFD2, PCGF5, FAM120AOS, DENND1B, DARS2, ZFYVE1, HECW2, GTF2H3, TPM4, DNAJA3, CCDC90B, IP6K1, TTC7B, FLII, ASTN1, ATPAF2, ALAS1, MED25, KIZ, GTF3C3, CENPM, HMOX2, KIF1C, ADCY9, CHD1L, MNAT1, DNAH7, CHCHD3, CD46, PARD6A, QARS1, CDC23, PSMG3, HDAC2, DRC4, XPNPEP3, PLXNB1, ARL17B, MCL1, MAU2, MDGA1, PPM1A, CFAP251, OCIAD2, FANCA, RNF40, PPIL3, YDJC, SFMBT1, RAB3IP, HGH1, ENDOG, RBBP8, DMTF1, KANSL1, ANKRD13A, ANK3, RNF10, ANKS3, PIPOX, RFX7, ELAC2, SPTAN1, PPM1M, SLC68A1, MANBA, ATP2B1, GNL3, ATXN7L1, SLMAP, PSMB2, TBC1D17, CRY2, CRYZL1, ADAM15, ADAR, CENPF, PPP1R21, ARL17A, CENPT, SHMT1, CNOT12, TUBB3, OGFOD2, NOP56, ARHGEF2, GPAA1, QRICH1, SLTM, LRRC37A2, RANBP10, JMJD1C, ZNF276, RIPOR1, CUL9, GRM2, ZFYVE21, SULT1A1, MMP16, PTOV1, GNB1, TDRD9, TMEM80, ARHGAP1, ETF1, PRPSAP2, PPP1R13B, MTRFR, LDB1, CDC42BPB, DOCK3, NFATC3, PPM1L, TRAPPC8, CA8, CDK11B, YY1AP1, SLC43A3, INO80E, PCNX1, CCDC15, ZNF614, VPS33A, SNF8, BOP1, SPG7, BAZ2A, CERS5, CCAR1, CENPL, GCH1, STIMATE-MUSTN1, ZNF700, NPIPB13, NMB

Column: 41467_2023_38140_MOESM6_ESM.xlsx-S40TWASfb_allFDR05_p01-Unnamed_13
Caption: 166 fetal brains (67 females) for the gene-level and the transcript-level data. Supplementary Data **29**  Supplementary Dataset 29-43
Genes (702): TDP2, ANAPC7, RFX7, HSPA9, SF3B1, ACD, MRM2, UNC45A, LIMA1, ITIH4, TAGLN, PTOV1, DGKZ, WDR73, NOL3, SATB2, MED9, DDX5, YY1AP1, TSNARE1, CHCHD3, RINT1, NIPSNAP1, ATP6V1E2, MBD5, PCCB, PCGF5, PABPC4, ZNF276, APBB3, NPIPB4, SLC60A2, HYAL2, DDB2, CDK11B, NUDT2, STARD7, NFKB1, DRC4, INO80E, NSRP1, CAMKV, CORO7, GALT, NEURL4, QRICH1, ZMYM4, PDCD2, CORO1A, SFMBT1, SPIRE2, CCDC92, AGO3, GOSR1, CDC42EP3, KIZ, ADGRB1, KANSL1, CDK4, MMP16, TBC1D5, IP6K1, ATRNL1, IL10RB, TARBP2, MCFD2, B4GALT2, C3orf18, CFAP251, ATRIP, ZFYVE1, MAP3K12, ANO5, KMT2A, PCDHB5, ARPP21, TMCO6, ATP5MC2, CCDC122, SLC35G2, MAN2A2, POLR1C, SGSM2, AMBRA1, GMPPB, KLC1, MAP2K5, SEPTIN4, MVP, PPM1L, UQCRC1, BOLA2B, SHARPIN, UQCC5, ARMH3, TSPAN2, ITPK1, ERBB4, RPL13, GNL3, SON, WNK2, CHD1L, KIAA0319L, ANKRD11, TP53INP2, HCN1, DOC2A, EEF1D, ARHGEF2, LRP1, ADAR, FANCG, MFAP3, PITPNM2, CCDC134, CENPL, FXR1, WDR6, NSF, CDC42BPB, NDUFA13, SULT1A1, CLK1, COXFA4L2, ENDOG, TMEM127, MAU2, NPIPB2, CUL9, USP30, DENR, SPOUT1, CCDC62, YTHDF3, NISCH, MED17, IK, GDPD3, NADK, NAGA, CCDC15, SLC43A3, SNX1, DALRD3, PSD, MCL1, VPS9D1, DHX35, RABGAP1L, PIPOX, GLT8D1, MAIP1, SEMA6A, NDUFA2, RANBP10, GNA11, OCIAD2, TUBB3, ATPAF2, SUSD1, ZFYVE21, XBP1, MPHOSPH9, BPTF, BBX, MGRN1, DHX30, HVCN1, RGPD5, SKA2, SPECC1, RBM5, PLXNB1, NFYC, LDB1, TBL1XR1, BAZ2A, DARS2, TOP3A, CYP2D6, PLCL1, PNPLA8, SLC25A24, SREBF2, PLCL2, LYSMD1, PRPF3, NFATC3, RBM6, DPCD, ADCY9, SFXN2, CHEK2, PIGF, LUC7L2, PPCDC, CELF1, PPP1R21, POLR3H, PMM1, BRD8, ERCC4, GTF3C3, METTL9, EIF3B, SLMAP, DRAM2, RPL32, ERGIC2, AP3S2, CDK10, FAM221A, TBC1D19, HDDC3, AGO4, KCTD10, ABCB9, ELAC2, JMJD1C, ANKHD1-EIF4EBP3, METTL21A, AMD1, PRKAR2A, DCBLD1, GIT2, PCBP4, ELF2, COA8, BOP1, ABR, HECW2, RSRC2, MORF4L1, CUL3, NMRAL1, CKB, SLX1A, NACA, ANKRD36C, PCDHAC2, TRIM8, VPS29, DCP1A, SCYL2, PCDHA13, KNTC1, ATP2C1, PCDHB2, CERS2, CNOT12, MAN2B1, CDC23, SLC68A1, SEMA3G, WBP1L, DYNC1H1, GPX4, GRM2, CTDSPL, FOXN2, CDIP1, AHCY, UBP1, KLC4, INTS1, VRK3, YDJC, ADAM10, PCDHA6, HNRNPA1, TRAPPC3, PFDN5, ASAH1, ASPHD1, KDM3B, THEM6, GTF2H3, CERS5, CTCF, ALDOA, TRMT2A, HNRNPH3, ASTN1, KLHL21, ADAM15, CBFA2T2, MST1, ACP2, GOPC, DENND2A, HGH1, SRRT, POU6F1, ANAPC5, CCAR1, XKR6, ID1, CSTPP1, ENSA, FOXP1, NOL6, PRPSAP2, WHRN, LRRTM2, DPEP1, TDRD9, USP19, SELENOH, ADGRB3, PPM1M, DIABLO, PBRM1, CBS, MED25, SPTAN1, TARS2, GOLGA3, IFT81, ARL6IP4, TRIP4, CENPM, CSDE1, NAE1, TM2D3, USP4, FAM120AOS, MATR3, SGSM3, PLEKHO1, AKAP10, ITCH, SMDT1, LRRC37A, GOLGA6L4, MRPL48, PLXNA4, SPPL2A, NT5C2, DNAAF11, KANSL3, SLTM, PRC1, SNF8, PGM3, MDK, C2CD3, BTAF1, ANK3, NPRL2, CNNM2, RYR3, SETD4, ZNF653, TVP23B, DNPH1, DAG1, DYNLRB1, HSPD1, COG8, NEURL1, SIN3A, SFPQ, IQCE, MTRFR, PCBP2, MRPL2, SLCO4C1, EIF5, C2CD5, GFOD2, RNF10, NCKIPSD, CLK3, NDRG4, ANKRD44, RPL3, EPN2, NOP56, UPF1, ZNF614, SLC30A9, DYNC2I2, MANBA, NUP88, TCTN1, SPNS2, RNH1, PRMT7, CDC25C, RNF40, THAP3, KMT2E, MTRES1, FUZ, ASCC2, IP6K2, EIF3E, SNAP29, ZMIZ2, AADAT, ST13, TBC1D17, SHISA5, ELP6, ICA1L, LRRC37A2, IMPDH2, CYB561D2, ARIH2, PRKD3, CENPF, TPM3, UBE2D3, MAF1, PPP1R16B, SPPL3, OSBPL10, RAB3IP, ANKFY1, ARRB2, ATAD3A, C11orf58, CLCN3, GSS, NPIPB13, MDGA1, STAG1, KCNIP2, MED15, FYN, TYW5, ADAMTS7, MAN2C1, ARFGAP2, WDR55, ALDH3A2, WDR82, STIMATE, DEF8, CENPT, LRRFIP2, DDIT3, PARD6A, MAP4, FPGS, STN1, MINDY1, OAZ1, GAB1, CKAP2, YPEL4, CCNL2, ZNF835, MADD, ATG13, SP1, TEX9, SETDB1, MAX, SRA1, SHMT1, MED6, UBE3D, ZNF101, PPM1F, ZBTB39, RANBP1, NCAM1, KTN1, PSMG3, DBF4, NR2C1, ELP5, HMGB1, KLHL22, MMAB, FLII, MGST3, MAPT, DUSP6, OS9, COPA, ZNF589, DUS1L, TTLL7, HMOX2, SPATS2L, TKT, NME5, JRK, CCDC51, DPP9, PTPRA, DRC3, PARN, PSMB2, PPIL3, REEP2, REV3L, PIGO, DMTF1, NSUN2, PHLDB1, CISH, MYG1, SLC36A4, SCAMP5, ACO2, TIMM10, SLC43A2, PSMD9, CLASP2, GNB1, OGFOD2, NTMT1, LZTR1, PSMD4, DPAGT1, SLC39A10, USP38, EDC4, RBBP8, MIB2, ENO1, ZNF318, CRY2, UQCRC2, NT5DC2, NMB, TOR2A, BLMH, STXBP1, AGO1, IDH3A, TTC7B, GSTO2, RANBP3, YPEL3, SHMT2, TCAIM, NDUFAF7, CCDC90B, CD46, PHETA2, CTNNA1, CES4A, AP3B2, MIEF1, TMEM259, RFT1, MAST1, PHF7, EBAG9, XRCC3, TRIT1, AP4E1, TDRD6, DCAF8, ANKHD1, FBXW12, ANKLE2, TMEM80, TSPAN18, BTG1, SNAP91, ST3GAL3, ZNF700, RC3H1, RIPOR1, ARL17B, MMD, TNPO2, ATXN7L1, CUEDC2, PTP4A1, ETF1, ATP2B1, PSKH1, GCH1, TERF2, RHOA, FANCA, KIF1C, DNAJA3, HEMK1, HIC1, TCF25, TMEM219, PLK2, WDR18, FBXL12, SPATS2, PPP1R13B, ANKS3, CLIP1, ARID5B, P4HTM, SLC4A8, SCAMP3, INTS10, SLC9C2, SNX8, XPNPEP3, CIAO1, HDAC2, NEK4, FAM53C, UQCC1, SPG7, WBP2NL, ALAS1, HSPE1, ZNF577, ACTR1A, ULK3, HYAL1, FMNL1, SH3GLB2, SAMD4A, RNF111, MNAT1, NICN1, KIF15, XRCC6, EGR1, CA8, EPHB4, PHF5A, PPIL2, MAPK7, DENND1B, MSANTD2, ACSF3, ANKRD13A, PCDHA2, VPS33A, CDC25A, PSMA4, DOCK3, PPM1A, MROH1, SMARCC1, MSRA, RRP36, SYNE2, TUBG2, METTL15, PCNX1, TPM4, CSDC2, MED19, DHX40, SZT2, ABCD4, PAIP2, PHF3, FURIN, OLFM2, SLC38A7, DNMT1, USP28, STAB1, XRRA1, CNOT1, STK11, HERC1, ARHGAP1, SOX5, TOM1L2, WWP2, BAP1, ARL17A, SDHAF4, CTTN, ATP2A2, BBS9, KIF22, DLST, RALGAPB, LZTS2, CDH3, CRYZL1, MARK3, STIMATE-MUSTN1, ATG16L1, THUMPD3, DOP1A, DNAH7, TRAPPC8, NVL, EWSR1, DND1, SEMA4C, SPATA33, PTK7, FANCI, GPAA1, POGZ, ULK2, SUGP1, CLSPN

Column: 41467_2023_38140_MOESM6_ESM.xlsx-S41_PlacSpecific-A_TWAS-significant_genes_in_placenta_Bonferroni_p_0_05_-_non_significant_in_fetal_brain_FDR_0_01
Caption: 166 fetal brains (67 females) for the gene-level and the transcript-level data. Supplementary Data **29**  Supplementary Dataset 29-43
Genes (128): FBXO28, ZNF664, GPR135, MAPKAPK3, L3MBTL2, TMBIM6, PIK3C2B, TAOK1, TMEM205, PIGM, RILPL2, SEL1L, HINT2, SPI1, RAB6A, UCP3, GOLGA4, BICRAL, APLNR, GRAMD1B, ATP5F1B, SH3RF1, SLC16A4, RAD54L2, CYP19A1, BZW1, OR8D2, CORO1C, ARHGAP27, SART3, RPS10, TNNC1, RAB13, DDX28, POLD3, LARP1, TMEM184A, DGCR8, NIF3L1, NR1H3, DCTPP1, S100A16, ASPG, ARMC6, GALNT10, PRMT1, LY6D, TRMT61A, VSIG2, ATP13A1, SMARCA5, NRGN, POLDIP3, SLC19A1, OR8D1, P2RX4, ZNF592, CRTC2, CCDC159, LHFPL6, SLC25A3, RNF38, NUDT1, RPL29, PJA2, H3C13, RFXANK, CCNYL1, LARGE2, AKT1S1, CIAO2B, WDR6, MSL2, EIF2B1, ECSIT, FICD, ADAMTSL4, SPCS3, H3C14, MC1R, POLG, MFAP4, TEF, EPM2AIP1, ZNF506, ATF4, CDC27, ATF5, RPEL1, COQ10B, PLA2G15, TMTC1, JTB, RILP, EMB, CISD2, TNRC6B, ESAM, CENPM, GATAD2A, C10orf95, MNT, PPP2R3A, RPL23A, OSCP1, GLTP, CD14, CUL7, SLC27A3, TAC3, IRF3, CD47, ENSA, GPATCH11, GID4, RPS17, FRMPD1, MAEL, NAPRT, PRDM4, ZDHHC12, NCK1, SLC35E2B, EIF4EBP3, CLP1, ALPK3, GFUS, PIP4K2C

Column: 41467_2023_38140_MOESM6_ESM.xlsx-S41_PlacSpecific-Unnamed_1
Caption: 166 fetal brains (67 females) for the gene-level and the transcript-level data. Supplementary Data **29**  Supplementary Dataset 29-43
Genes (130): OSCP1, MSL2, NIF3L1, BICRAL, TEF, RPEL1, DGCR8, CORO1C, PRMT1, SMARCA5, SEL1L, IRF3, SPCS3, SLC27A3, GRAMD1B, GPATCH11, S100A16, HINT2, CD47, TAOK1, MNT, EIF2B1, CCDC159, C10orf95, APLNR, PIP4K2C, POLDIP3, GALNT10, POLG, PIGM, SLC16A4, CRTC2, TMBIM6, ECSIT, OR8D1, CISD2, CDC27, PRDM4, EPM2AIP1, CLP1, PPP2R3A, ALPK3, H3C14, DDX28, ID1, NR1H3, CENPM, ASPG, ZNF664, ATP5F1B, LY6D, GOLGA4, TMEM205, PJA2, GFUS, TMEM184A, MAPKAPK3, L3MBTL2, GLTP, ZNF592, SART3, RILP, BORCS8-MEF2B, COQ10B, GID4, CUL7, TRMT61A, NCK1, VSIG2, RPL23A, ESAM, FRMPD1, RPS10, RILPL2, TMTC1, OR8D2, TNRC6B, BZW1, EIF4EBP3, CCNYL1, P2RX4, FBXO28, JTB, ARMC6, RNF38, NAPRT, SLC19A1, RPL29, SLC25A3, ADAMTSL4, H3C13, WDR6, SH3RF1, RAB6A, ZNF506, ZDHHC12, FICD, CYP19A1, ENSA, PIK3C2B, NUDT1, NRGN, UCP3, TNNC1, EMB, ATP13A1, ARHGAP27, AKT1S1, MAEL, RFXANK, GPR135, MC1R, POLD3, SLC35E2B, LARGE2, GATAD2A, RAD54L2, RPS17, RAB13, TAC3, SPI1, CD14, MFAP4, PLA2G15, CIAO2B, ATF4, DCTPP1, LHFPL6, ATF5, LARP1

Column: 41467_2023_38140_MOESM6_ESM.xlsx-S42_fetalBrainSpecific-Unnamed_2
Caption: 166 fetal brains (67 females) for the gene-level and the transcript-level data. Supplementary Data **29**  Supplementary Dataset 29-43
Genes (321): RERE, TTC14, RBFOX1, SHISA5, ARRB2, SNAP91, SUFU, ASTN1, APEH, NDUFAF7, KNTC1, PCDHA3, KLHDC8A, DNAJC6, NCAM1, BTBD1, SP4, WDR73, ACSBG1, KLHL21, PCDHB3, PURA, TCTA, KIF5A, PCDHGA1, ALDH3A2, LIMA1, FAR2, CIART, TSNAXIP1, GRM2, ARL3, ACSF3, SNX3, DCTN5, MINDY2, PSD, DCBLD1, ASPHD1, DRC3, CYP2D6, CLIP1, PNKP, NPRL2, CCDC85C, SPA17, HVCN1, TVP23B, ZNF835, INPP5K, PSMD4, ORC5, RPS10-NUDT3, ITIH4, PTPN14, PCDHAC2, CCNK, ATP8B2, SLC35G2, ARMH3, FTCDNL1, TOM1L2, PAIP2, ERBB4, KLHL20, SEPTIN3, YTHDF3, HMOX2, ADPRS, INA, MLH1, LRRC37A2, SLC9B1, PARK7, RBM5, NPIPB13, AGO1, MTCH2, MZB1, SMDT1, CACNA2D2, B9D1, CDK2AP1, PFDN1, RALGPS2, PRPF40B, RBM6, RTN4RL2, PLCL1, CSDC2, PCDHA13, NCAN, WDHD1, MCM9, HMGA1, TRAPPC3, ZNF653, STRADA, BORCS7, VPS33A, HSPA9, UBE3D, FAM221A, LRRFIP2, CYP46A1, GPR52, DBF4, CCDC90B, SLC22A13, ADAMTS7, PCDHA2, KIF20A, NOL9, AP3B2, LPAR2, UBN2, SEZ6L2, PITPNM2, GMPPB, HOMER3, TBC1D10B, SULT1A3, DNAJC18, PCDH17, PSKH1, NDUFB2, PSMG3, CDC42BPB, PRC1, DMXL2, GOPC, GTF2H3, FOXN2, PCDHA8, RPS27, PCDHAC1, DUSP7, APTX, GOSR1, ACTR1A, SKIC8, CROT, CNTN4, MEI1, FUZ, PARD6A, MIEF1, SHMT2, SIL1, MKS1, RAB3C, ARL17A, XRCC3, PRRT2, SIAE, YPEL4, MAPT, VPS37B, CKB, YJEFN3, SOCS4, MED25, GTPBP2, PEX11A, VRK3, PPM1M, HIP1R, PARP3, RANGAP1, SSRP1, MORF4L1, SLX1A, PHF3, DNAJC11, DNAJA4, PCDHA4, PCNX4, ZNF688, RINT1, SLCO4C1, ELOF1, SLC12A4, NMRAL1, RSPH9, PLEKHO1, BOLA2B, SZT2, ICMT, MCL1, DOCK3, DDX55, SLC9C2, KMT2E, TJAP1, NDRG4, LOC128092249, TSNARE1, RELL2, AGO3, DNPH1, PCDHB4, PSMC3, ABCB9, ZNF768, PCDHA6, CREB3L1, NAE1, GLT8D1, STIMATE, ZNF583, POLH, HAX1, AIG1, CRHR1, DRC4, TEKT2, JKAMP, PCDHB5, PCBP4, ZNF79, FAM216A, PCDHB2, ZNF771, TCTN1, SPATA33, PCDHA12, STING1, SELENOH, RRP9, DEF8, DARS2, ATG16L1, DNAH7, PCNX1, EIF4B, SBNO1, TICAM2, TMX2, UNC45A, APBB3, TIMM10, AADAT, CDIP1, NFKB1, CSTPP1, ATPAF2, ABHD14A, TCHP, IFT81, DNAH10, KIF22, PSMB2, NOL3, GSDME, ABHD14B, CELF1, RAB5A, CDC23, ALDOA, RBX1, ANKHD1-EIF4EBP3, DCP1A, PES1, R3HDM2, ARL14EP, EPHB4, SEMA3G, AMBRA1, SPCS1, NADK, GOLGA8A, RILPL1, C3orf18, MST1R, AKAP10, MAZ, ICA1, IP6K1, CCDC92, KMT5A, ADAM10, MMP16, SATB2, IFT57, HARS1, ZBTB37, MAPK7, UBE2L6, CD46, PHF21A, ADGRB1, GDPD3, DIS3L2, WDR17, BRAT1, ANKS1B, TJP2, B4GALNT1, MANF, MADD, PPIL3, PTOV1, CAMKV, TBC1D15, FAM120AOS, TLCD3B, CCDC15, NPIPB12, METTL15, ST3GAL3, FYRD1, PRMT7, GPM6A, GOLGA6L4, XPO5, STIMATE-MUSTN1, DCTN2, BAALC, PCDHA7, MTMR11, QPRT

Column: 41467_2023_38140_MOESM6_ESM.xlsx-S42_fetalBrainSpecific-Unnamed_3
Caption: 166 fetal brains (67 females) for the gene-level and the transcript-level data. Supplementary Data **29**  Supplementary Dataset 29-43
Genes (323): SIAE, SSRP1, ZNF79, HIP1R, SEMA3G, IP6K1, GRM2, GLT8D1, TJP2, KLHL21, RRP9, WDR17, ZBTB37, NDUFB2, ANKS1B, SATB2, MAPT, RBM5, RBX1, EPHB4, PSMG3, TCTN1, PITPNM2, JKAMP, APBB3, PCDHA6, BORCS7, WDR73, NOL9, DNAJC11, CRHR1, PCDHA2, APTX, SLC22A13, SELENOH, DOCK3, IFT81, DCBLD1, ASTN1, NAE1, DIS3L2, GDPD3, VPS33A, ERBB4, KIF5A, GOSR1, ATPAF2, PTPN14, RERE, SULT1A3, SEZ6L2, AKAP10, UBE3D, KMT5A, CREB3L1, KMT2E, DMXL2, MEI1, FOXN2, RTN4RL2, YJEFN3, NDUFAF7, PCDHB2, SNX3, PSMB2, PHF21A, NPRL2, NPIPB12, TSNARE1, NPIPB13, CCDC90B, AP3B2, TIMM10, RINT1, DNPH1, ITIH4, MZB1, PRMT7, SUFU, TOM1L2, HARS1, AGO3, SEPTIN3, ORC5, TBC1D15, PCDH17, GOLGA6L4, PAIP2, SHMT2, PARP3, MED25, RALGPS2, BTBD1, ICA1, SBNO1, SLC9B1, DEF8, SLX1A, ARRB2, GPR52, AGO1, DNAJA4, PSD, PARD6A, PRPF40B, SZT2, PNKP, ADAMTS7, CDC23, PLEKHO1, KIF20A, ZNF653, PRRT2, SIL1, PCDHA4, PPIL3, PCDHB5, INPP5K, FAM216A, ZNF768, MST1R, RAB5A, KLHDC8A, SMDT1, HOMER3, PSMD4, VRK3, NCAN, XRCC3, RILPL1, MORF4L1, CACNA2D2, ST3GAL3, NCAM1, GMPPB, FUZ, ID1, SP4, DCP1A, C3orf18, XPO5, MAPK7, PHF3, POLH, ALDOA, CAMKV, VPS37B, SLC9C2, SPA17, UBN2, DNAH7, ACSF3, DNAJC18, ADPRS, MTCH2, ABHD14B, BOLA2B, PPM1M, SPCS1, TRAPPC3, ABCB9, MTMR11, ATP8B2, LRRC37A2, ADAM10, DCTN2, MCM9, GSDME, DRC3, DDX55, SLC12A4, GOLGA8A, RAB3C, NMRAL1, DNAJC6, CNTN4, ARMH3, FAR2, PURA, PCDHGA1, GOPC, PCDHA7, ASPHD1, MIEF1, DARS2, TVP23B, B9D1, CROT, PTOV1, ZNF771, TJAP1, SKIC8, HMOX2, R3HDM2, PEX11A, STING1, HVCN1, ZNF583, PCNX1, MCL1, MADD, UBE2L6, CD46, SNAP91, BAALC, PCBP4, ICMT, SLCO4C1, CIART, CYB561D2, PSKH1, DUSP7, B4GALNT1, MAZ, ABHD14A, MLH1, STIMATE, FAM221A, ZNF688, TMX2, AMBRA1, APEH, ADGRB1, DNAH10, ELOF1, MINDY2, RPS27, TBC1D10B, TTC14, TEKT2, PFDN1, SHISA5, NADK, CDIP1, WDHD1, CLIP1, TCHP, PRC1, AIG1, PCDHA3, SLC35G2, ARL17A, KIF22, KNTC1, ARL3, RPS10-NUDT3, TICAM2, EIF4B, ATG16L1, CSDC2, HSPA9, PCDHA12, BRAT1, FYRD1, PCDHB3, NDRG4, TLCD3B, CCNK, AADAT, PARK7, CCDC92, MANF, STRADA, QPRT, STIMATE-MUSTN1, SPATA33, ZNF835, METTL15, MMP16, RSPH9, MKS1, CCDC15, CYP2D6, FTCDNL1, IFT57, SOCS4, LRRFIP2, LPAR2, PCDHAC1, HAX1, GPM6A, KLHL20, FAM120AOS, CYP46A1, CKB, PSMC3, CDC42BPB, RANGAP1, CELF1, DRC4, ARL14EP, PCDHB4, DBF4, HMGA1, RBM6, CSTPP1, CCDC85C, PCDHAC2, ANKHD1-EIF4EBP3, GTF2H3, PES1, ALDH3A2, NOL3, CDK2AP1, INA, PCDHA8, PLCL1, GTPBP2, RELL2, YTHDF3, TCTA, RBFOX1, NFKB1, ACTR1A, TSNAXIP1, PCNX4, LIMA1, YPEL4, DCTN5, H2AC18, ACSBG1, UNC45A, PCDHA13

Column: 41467_2023_38140_MOESM6_ESM.xlsx-S43_placenta_fetalbrain-Unnamed_1
Caption: 166 fetal brains (67 females) for the gene-level and the transcript-level data. Supplementary Data **29**  Supplementary Dataset 29-43
Genes (170): ATP5MJ, NSF, TRIM8, TBC1D5, TPM3, BAP1, TSR1, THAP3, UBE2D2, NT5DC2, KANSL1, CNNM2, PLCL2, CIB2, ACP2, SLC39A13, SPG7, PPIL2, HARBI1, CREB3L4, RCCD1, TWF2, INO80E, MPHOSPH9, SRPK2, TKT, SNRNP35, STAB1, SNU13, MTRFR, RALGAPB, MVP, IK, CKAP5, UBE2D3, FES, CEBPZ, INTS1, OGFOD2, BAZ2A, MRM2, MAU2, YPEL3, VPS9D1, HARS2, RPL13, WBP2NL, PARP8, ARL17B, DNAJA3, BAG5, FANCA, RPL3, CHMP1A, WDR82, RFTN2, MAPK3, RFT1, CNOT1, EIF3B, DGKZ, HIRIP3, SFMBT1, SNX8, SPIRE2, PPP1R13B, MAD1L1, ELAC2, PBRM1, PTP4A1, CUEDC2, CCDC134, NISCH, IQGAP1, WDR55, ELOVL1, ALAS1, PGAP1, RC3H1, BTG1, CCDC24, PHF5A, MED19, MAIP1, HSPD1, TMEM219, CDC20, MATR3, SRA1, PRPF8, XRCC6, FXR1, ANKRD44, REV3L, KDM4A, KCTD13, TMCO6, RABGAP1L, GLYCTK, ARHGAP1, CENPL, GIGYF2, CTNND1, AGFG2, MAN2A2, KIAA0319L, FURIN, EIF4E2, LUC7L2, HSPE1, PSMA4, SF3B1, SEC11A, TYW5, VPS29, ACTR5, MGRN1, PHF7, GNB2, ATG13, UFM1, NT5C2, ANKRD11, TARS2, EIF5, ZMYM4, SLC68A1, VPS33B, GNL3, IPO13, MANBA, NEK4, PCCB, WBP1L, ATP6V0B, TUBB3, ACO2, CLK1, SPATS2L, MSANTD2, GAB1, ACY1, DPH2, ARL6IP4, CTNNA1, HYI, BRD8, SREBF2, CORO1A, SUGP2, CYB561D2, ZFYVE21, UQCC5, COA8, NMB, MAN2A1, C2orf69, KLC1, ANKHD1, MFAP3, NAGA, DESI1, SFXN2, ARFGAP2, PRKD3, LRRC37A, JRK, MOB4, CTDSPL, MARK3

Column: 41467_2023_38140_MOESM6_ESM.xlsx-S43_placenta_fetalbrain-Unnamed_2
Caption: 166 fetal brains (67 females) for the gene-level and the transcript-level data. Supplementary Data **29**  Supplementary Dataset 29-43
Genes (172): CTNNA1, ELAC2, LRRC37A, DESI1, SNRNP35, C2orf69, HSPD1, RABGAP1L, SPATS2L, CCDC24, HARS2, CIB2, SEC11A, AGFG2, BRD8, ARL6IP4, TMEM219, NT5DC2, WBP1L, CEBPZ, ACTR5, TMCO6, GAB1, OGFOD2, ANKRD11, FANCA, MAN2A2, IPO13, ANKRD44, ATP6V0B, RC3H1, DPH2, UQCC5, CREB3L4, SREBF2, CENPL, UBE2D3, THAP3, DNAJA3, SRPK2, GLYCTK, HIRIP3, VPS29, TYW5, MAIP1, NISCH, PPP1R13B, INTS1, SUGP2, SNX8, ALAS1, SFXN2, ARHGAP1, LUC7L2, SPG7, TARS2, TBC1D5, NAGA, KCTD13, FURIN, VPS33B, EIF4E2, BAP1, TPM3, RFTN2, NSF, KDM4A, IK, BAG5, ELOVL1, MATR3, TRIM8, GNB2, DGKZ, ID1, FXR1, SPIRE2, EIF5, MARK3, CYB561D2, CORO1A, PSMA4, PHF7, KANSL1, CTNND1, RALGAPB, COA8, MGRN1, ANKHD1, MAU2, BAZ2A, PRKD3, PCCB, MAN2A1, CDC20, CYP2D7, TUBB3, ACO2, INO80E, SNU13, SLC68A1, GIGYF2, ACY1, MTRFR, ARFGAP2, CNNM2, PBRM1, WDR82, KIAA0319L, ARL17B, NEK4, MOB4, XRCC6, TKT, PLCL2, RPL13, NT5C2, TSR1, PPIL2, ATG13, CHMP1A, MAD1L1, MFAP3, MAPK3, REV3L, MVP, CCDC134, PARP8, RPL3, MRM2, STAB1, VPS9D1, MANBA, PGAP1, SLC39A13, HYI, SFMBT1, SF3B1, BTG1, CTDSPL, EIF3B, YPEL3, MSANTD2, UFM1, NMB, PTP4A1, HSPE1, ATP5MJ, KLC1, ZMYM4, MED19, GNL3, JRK, RFT1, CUEDC2, MPHOSPH9, UBE2D2, TWF2, SRA1, CLK1, WDR55, PHF5A, ACP2, IQGAP1, FES, ZFYVE21, HARBI1, PRPF8, CKAP5, WBP2NL, RCCD1, CNOT1
